Paper: PMC11996820
Source: Rummagene, which extracts columns of genes from supplementary tables. Genes are given as human symbols even where the study used another organism, and not in the table's order.

Column: fphar-16-1573611.nxml-TABLE_3-Gene_name
Genes (6): ALYREF DNMT1 DNMT3B EXO1 HNRNPA2B1 TRDMT1
